Source: Rummagene, which extracts columns of genes from supplementary tables. Genes are given as human symbols even where the study used another organism, and not in the table's order.

Genes (8): TNFRSF17 ABCC9 PDZD4 CXCL10 GPRASP1 COMP MEIS2 FAT4
Column: peerj-14-21788-s001.pdf-0-CADM3

Genes (5): FAT4 MEIS2 GPRASP1 COMP CXCL10
Column: peerj-14-21788-s004.xls-Sheet1-Genes

Genes (967): CSRNP3 TRPC4 CRP REDIC1 SULT1C2 LHFPL7 CIDEA ALPP ATP12A APOA1 AIM2 CA7 TLL1 TUBB2B KLK3 AMER3 KRT14 AIRE SYCE1 ZFHX4 SCARA5 ADAMDEC1 BNC2 CCDC141 RRAD HRH2 SULT1A1 SELENBP1 AMELX SLC1A3 C1orf94 RETNLB MAGEA12 UGT2B15 AKAP14 CA4 FLRT1 BPIFB1 TAS1R3 LRP2 HP MUC6 VANGL2 TAF7L COL2A1 SLC26A3 PNMA5 SMC1B GRM4 KIF1A PIWIL1 TRIM7 FGB EYA1 C8G NELL1 CAMK2B MAGEB2 CHGA CALB1 SLC6A15 GPR20 KRT5 REP15 PRKAA2 NRCAM RIMS4 MMP13 ABCC8 KCNJ18 NKX2-1 CASR ABCA4 SERPIND1 SLC22A31 DAZL MB ESRRB CPN2 REG1B ACSM6 CD177 ZIC4 AADAC TKTL1 ABCA8 SLC26A2 MRC1 BPI ALDH1A2 C17orf78 NLRP6 STPG2 ORM2 TACR1 CLEC4E SLC7A9 XKR7 LY6G6C PRDM6 KCTD4 REG3A CACNG4 MAGEA1 CIMAP3 IMPG2 FGG GP9 CNGB3 ACRV1 PGAP3 SH2D6 KHDC1 MT1G APOA2 HABP2 SVOPL C4A TTR SLC4A5 MOGAT2 THSD7A KHDRBS2 LRRC19 DEFB1 PNMA3 DIRAS2 KRT4 PCDHA13 GABRR1 VENTX RUMY2 LIX1 OTOP2 CAPN14 UPK2 TTLL9 SLC6A14 ZNF385D TFAP2A OR2C1 SFTPA1 TCL1A TMEFF2 VPREB1 GBP4 RNASE2 REG1A SLC39A12 LEFTY1 TNFRSF19 DGKB LRRIQ1 TMEM37 MRGPRE CHST9 SERPINA4 GREB1L HSPB3 SCN5A TEX11 DIRAS1 MSH4 MEP1A PIANP KLRC4 RIPPLY2 SEZ6 CHRNB2 GPR22 OTOP3 DOCK3 TMEM74 PIRT ARHGDIG TRPC6 TRPV6 SPESP1 DRD5 S100A2 IFNG SEMG1 TRPM3 TDRD12 DLG2 PDIA2 PCSK1 TM4SF4 KCNG1 ZIC1 TUBB4A ELAVL2 CDKN2B REG3G CDH16 RSPO2 C9orf153 GRIP2 DOC2B PHEX WNT8B IGSF9B NXF3 MT1H UPP2 SOD3 CEP15 STMN2 CHRM4 CACNA1I C19orf38 LRRTM1 TAS1R1 PRSS21 CEACAM4 MAMDC4 SLITRK6 LCN15 CCL17 MYBPC2 ASCL5 MT4 GUCA2B MS4A12 KRT84 CASQ1 CCL19 STAP1 GPAT2 SLITRK5 SLC38A4 HPN GCNT7 FAM3D FZD10 BMP3 FHL5 LRRC70 FBXO2 KIR2DL1 C1orf105 GNG13 FAT4 CALY LHX6 CPB1 CDH8 TRPV3 ANKRD62 PDE6A RNF225 FSTL4 TTC23L ISM1 CRISPLD1 NRXN1 PI16 KLK4 OTOGL GCG SRRM3 ASCL1 SPRR3 CPS1 SPINK13 CDH7 LRRN4 CLEC12B APOA4 FAM181B LHX1 DLX5 CCDC144A HAS1 OBP2A SPINK4 FCRL4 OTOG KCNH6 AICDA GPRASP1 TMEM132E SLC5A5 AQP2 IL18RAP HS3ST4 UGT1A8 DEFB126 CCDC160 CHGB SLC6A16 SPRR2A SCGN DHRS7C CTNNA2 MAP3K19 GFRA1 GNRHR CLDN8 EDN3 ONECUT3 LRTM3 UPK3A KCND3 ENTPD8 ENHO IGF2BP1 PCDHA11 MYH1 BRINP3 CHCT1 ZBED6 LPO SFRP1 KLK14 COL6A5 SCG3 RNF148 ALB FOXP2 NEB FBXW12 EMX1 PON1 SIRPD CLDN18 CPA2 TEX15 FCRLA CR2 KLRC1 GAP43 FNDC7 ARMC3 DLL3 SV2C C6orf118 OR5K2 CARTPT CNTNAP5 MORN3 CIMIP2B REN SLC17A8 LHX5 LRRK2 PNMT PDZD4 KCNK17 RAD51AP2 PSD2 KLHL13 KISS1 ELAVL4 IGDCC3 RSPO4 SALL3 CD70 ADH1B PLA2G1B EPYC CLIC3 LILRA6 VSTM2L CELA3B TPH1 PCSK2 GPR18 SLC25A48 PAEP BCHE FAM124A SLFNL1 PDZK1 LDHAL6B KRTAP13-2 CNGA1 ELFN2 SERPINA5 GPR52 SVOP CPLX2 CPNE6 NCCRP1 MAGEA9 BLK SP9 PLXNB3 CREG2 RERGL CEND1 TAS2R60 PKD2L2 CLCN1 TTLL7 GAS2L2 TENM3 FEV BEST3 TFF2 TMEM71 CSF3R CAMK2N2 SLC13A5 HOXD12 SERPINA11 RAET1G UGT2B17 ASB4 SCNN1B EML5 MYO3A PRIMA1 BTBD18 KNG1 KRT31 POU5F2 IVL GPC3 CLDN20 SNPH ERC2 EVX2 TMIGD1 RANBP3L UPK1A MT1A SCGB3A1 CACNA1B PTF1A EFNB3 RFX6 GLP1R TAS2R30 ISM2 FCGR3B PCDHB8 HRNR RAB27B LHFPL3 B3GNT7 GABRB2 CACNA2D1 SLC38A8 NKAIN4 C2CD4C SPIB VSTM2A TRIM72 COMP SPDYC IGLL1 TAS2R50 XKR9 SULT1C4 PCDHAC1 FIGN PGLYRP1 MAMDC2 HSD17B2 UGT2B4 HSPA4L MYBPC1 ARHGAP10 LOXHD1 PIP5KL1 PRPH VAX2 PRUNE2 GABRA3 SST MNS1 PAX3 MMP11 SLC5A12 GAL GUCA2A CA2 CEP85L NAT16 PCDHA4 SPINK7 GJB7 CLDN19 POPDC3 TFEC CA1 DRD1 AQP8 GLYATL1 SLURP1 XKR4 LRRC74A FAM180B KRT36 CWH43 PTGDR CDKL2 MYBPHL ATP4A PCK1 TAT SYT6 KRT37 PANX2 MT1F MT3 GPR55 PGBD5 ST6GAL2 GRK1 POU3F1 CST5 SHOX TAS2R19 CLDN6 TRPM8 FAM163B UCHL1 GALNTL6 SPRR1A RLBP1 P2RX6 FGL1 HEPHL1 ACSM4 SLC6A19 FCER2 TMEM132C FOLR1 PAPPA2 VWA5B1 SLC30A10 HECTD2 CHAT CKB HTR2C KRTAP3-1 MS4A4E AMPD1 C1orf87 RPTN TNFRSF17 TRPM6 LEP XG TMEM236 SAMD7 ALX1 HLA-DQB2 SLC7A10 HTR3C UGT2B10 SLC10A2 NUTM2B MYO18B EDN1 P2RY4 TM6SF2 LENEP RPL10L OR13A1 KLK5 AKR1B15 PLCL1 CALCB PCDHGA7 AP3B2 KLRC3 ZNF177 SPMAP2 SLC51A FGF19 CXCL10 PGC BARX1 TMEM82 C19orf81 PLP1 ANPEP CRYBG3 CGB7 MAL NTRK2 ATP6V1B1 KCNK7 UGT2B7 NHSL2 CST6 OR7D2 SUPT20HL2 SUPT20HL1 NAT8 USP2 ACTBL2 LYVE1 VNN2 CREB3L3 CD79A EPPIN IGFL2 RSPH6A ERICH4 SYNGR4 SULT1E1 APCDD1 WFDC3 WIF1 CRIPTO3 UGT3A2 CEACAM7 MUCL1 GRM1 CLEC9A NGB MAGEA6 PROC KIF5A CCKBR ACKR4 GTSF1 HTR3E CNTD1 UTF1 CD163 L1CAM DCAF4L1 MKRN3 MAGEA3 MTTP VWDE SI FDCSP SGCG ANO3 SLC16A14 ASTN1 SLC26A7 KCNE1 FBXW10 RGS7 KCNJ1 GABRQ KCNA7 SCT TMEM151B TAS2R43 NBEAL1 SFTPC ZNF229 DBH IFIT1B CRTAC1 CST2 SLC52A1 TEX35 WNT7A GCGR CCL18 CYP3A4 CADM2 MEIS2 GSG1L NPTX2 TMEM59L SPIN2A KRT39 SLC32A1 CAV3 WSCD1 UST EFHC2 HMX2 RYR2 GSTA1 HES2 CLEC3B MUC16 HMGCS2 SLC10A1 SMIM18 TINCR ANGPTL3 CCDC180 PDE6C GLDC GYPE RASGRF1 LGI1 SUSD4 HOXC12 ABRA DAO PCDHB11 AADACL2 B4GALNT2 ADAM21 CYP4F8 LEFTY2 TSHB ATP6V0A4 MLF1 SLC25A34 FABP4 ITLN2 SLC14A1 BPIFA1 GALNT14 DPY19L2 KIF19 ENTHD1 ASPNAT HRH4 TMEM130 ATCAY C6orf15 APOC3 LGALS7B TAS2R31 ANKUB1 CLSTN2 SLC7A14 SULT1A2 FABP3 RRH SFTA2 IL18R1 DLX1 ROS1 USH2A APOB TAGLN3 CSMD3 GJA9 FTCD CD22 PZP NELL2 MAMLD1 PRODH WFDC12 DKK1 CSF3 SFTPB LYPD8 CDH9 VGLL1 ASIC4 SLC10A4 NOS1 TMPRSS7 CDHR5 CST4 BACH2 PCDHGB1 VAX1 TENM1 PCDHGB5 FOXI1 NKX2-5 PRB2 IGFL1 TLX3 CYP1A1 TCN1 MS4A10 DNASE1L3 CCL16 TICAM2 PEBP4 GALNT13 GABRR2 PRG4 VWA3A GDPD2 SUGCT RIMS2 MME PYY RTN4RL1 ABCC9 PER3 S100A4 NPC1L1 ORM1 CALHM3 CCL25 LGI3 OGDHL PRR9 SEZ6L EDAR C14orf180 PRSS1 SPRR1B GABRG3 LRRC37A PRSS56 OLFM3 STEAP4 PTTG2 EPHA8 TRIM31 MYL2 DNAH9 CLCA4 OGN GSTA2 NOTUM KLHL33 CFAP90 ACTN2 PCDH8 SACK1C GPR17 INSM1 TAL1 SH2D7 CELF4 CLMP PAGE5 SSTR3 CCDC152 AGTR2 MLN CLEC4M HSD3B2 HRH3 PLIN4 RBP1 ALPI CBLN1 BOLL TNXB DLX2 UTS2R HMX1 SLC13A1 ROR1 CALCA ASTL CTRL PHACTR3 FAM90A26 ERVW-1 TNFRSF13B CSAG3 IFNK SAGE1 CYP26A1 TRPM5 SLC51B TNNC1 NKX6-3 CA6 SORCS3 OR51E2 HMSD AHSG FGA TSPYL6 CCDC88A SP7 WNT4 KRT24 HOXD13 UCN3 ZNF716 KRTAP1-1 SOHLH2 ABCG2 BEAN1 CALN1 SPOCK3 WFIKKN2 ZBTB16 ARSF IL1R2 ANKRD18B TNFSF18 SPRR2D SLCO1B1 ZNF154 IBSP NXPE4 PAX4 ERBB2 HRG EEF1A2 PCSK1N KLRC4-KLRK1 SERPINA9 AVPR1A CEACAM8 ROPN1B HLA-DMA VPREB3 CLIC6 HHLA1 SPINK6 KCNJ13 ZDHHC19 COL9A3 KIRREL2 TAS2R13 PCP4 KRT34 ADH1C LIPC SUMO4 CLEC4F SFRP4 TMEM72 LILRA4 CFAP57 SMTNL2 PLEKHD1 RAB6C BEX1 KRT7 GFI1B F11 SLC4A10 MYOC LRRN2 FBN3 RGS2 LPAR3 GPR179 TAC1 KRT35 TNFRSF11B KCNC2 AQP7 HCAR1 MUC15 SMOC1 GAMT MASP1 SLC6A18 SYCE2 MLC1 CADM3 ZDHHC11B BIRC3 LRIT3 WNT10A KCNQ5 MT1M BEST4 KRT32 PPBP BMP5 RNF212B RBMXL2 ABCA12 CYSLTR2 PBLD CRABP1 DKK4 CHP2 PRKG2 HYAL4 ARX SCRT1 MSMB FOXH1
Column: peerj-14-21788-s005.csv--Unnamed_0; peerj-14-21788-s005.csv--GeneSymbol

Genes (463): CD300A CD8A CCL18 FOXP3 CEACAM4 PNOC GIMAP4 ITGAX CASS4 TNFSF13B TNFRSF4 DERL3 MCEMP1 FCN1 MYO1G C5AR1 CLIC2 HS3ST3B1 PLEKHO2 LTB CD6 C1QA NFAM1 S1PR2 LRRC8C PPM1M PRDM1 POU2AF1 JAKMIP1 CCL8 SLA2 KLRB1 CD274 RASGRP1 CD84 KCNA3 APOBEC3G CLEC2D TMEM140 CD33 FGD2 ITK TREM1 SLC15A3 CCR5 SIGLEC8 NRROS UBASH3A CD300E GPNMB CD300LB MMP9 SUCNR1 LY9 BTLA CLEC10A RGS18 SIGLEC10 CHST2 C1orf162 RASSF4 ABI3 ICAM1 HAPLN3 CD300LF IL2RB SLAMF7 SYTL3 C1QC ICOS GBP1 DOCK10 STAT1 LAT2 ACP5 NFATC1 EOMES MEI1 ADORA3 CSF2RB HLA-DRB5 LILRB3 RHOH CD14 TNFRSF8 HLA-DPB1 APOC1 CD83 CD27 EVI2A GZMK HK3 AIF1 GAPT PLA2G7 VMO1 SPP1 CCR4 IL2RA TIGIT SPI1 GZMM CTLA4 LRRC25 AQP9 P2RY8 HVCN1 IRAK3 TRAT1 PLA2G2D CSF1R GNGT2 DOCK2 CXCL13 LYL1 CD69 IL4I1 MRC1 S100A12 RAB42 WDFY4 PIK3R5 NLRP3 RCSD1 TM6SF1 LILRA1 TLR7 TNFSF8 ALOX5AP BTK GPR171 CD37 NLRC4 PIP4K2A TAGAP IGSF6 CSF1 VSIG4 TESPA1 LRRK2 SLC11A1 SLAMF8 JAK3 GPR141 CTSW CERKL SH2D1A SPHK1 GPR65 SFMBT2 CD3E LIPA NCF1 MMP25 ATP8B4 PSTPIP1 IKZF1 HLA-DPA1 LSP1 IL12RB1 S100A8 STAT2 LAG3 GIMAP1 DOCK8 MARCO SIRPB1 CYSLTR1 PREX1 ITGA4 SELL LTA SPN P2RX7 SYNE3 CD86 SLAMF1 P2RY10 MMP12 EBI3 TLR10 ARHGAP9 CD3D EVL DOK3 CYTIP GM2A MYO1F FCRL5 LILRB5 PTAFR SLC9A9 PLXNC1 TFEC CPNE5 ARHGAP15 PHACTR1 GPR34 IDO1 HRH2 EVI2B F13A1 LAX1 CD180 LY96 SLA CTSB PPP1R16B SIRPG FGL2 ADAP2 HTRA4 MS4A4A CD72 PYHIN1 RGS1 CYBB SIGLEC1 KCNK13 FPR3 FAM20A TMEM86A CCR1 ST8SIA4 LILRA6 APOBEC3A HLA-DRA SDS GAB3 RASAL3 PIK3CG ACAP1 SP140 MS4A6A GPR183 RASSF5 PRAM1 MAP4K1 FLI1 MEFV TLR6 HCLS1 LILRA5 FCGR3B CD38 PLCG2 APOL3 CXCR1 CD300C TLR1 FCGR1A CYTH4 MPEG1 GIMAP7 SCIMP CLEC4A FCGR2B CD74 CD209 CD28 LST1 IRF4 FGR CYLD GBP2 HLA-DQA1 ARHGAP25 GNG2 ARHGEF6 GLIPR2 APOE SIGLEC9 LILRA2 FMNL1 SCARF1 CCL5 CD163 IL21R STAB1 ENPP2 CLEC2B DPEP2 P2RY12 ITM2A C3AR1 CCL2 GIMAP6 MS4A7 TBC1D10C PDCD1 FCRL6 CTSL C1QB P2RY14 CD2 LY86 IKZF3 CLEC7A KLHDC7B TRIM22 NUGGC RAB7B POU2F2 HLA-DMB RASGRP3 CCL3 APBB1IP TRAF3IP3 CLEC12A CD79A DOK2 SASH3 RASGRP2 CD80 GBP4 LCP2 CD3G CD4 PILRA MZB1 FCAR PRKCB LILRB4 CR1 PRKCH TNFRSF17 RASSF2 HAVCR2 KLRG1 CIMAP1B GIMAP8 EMILIN2 CMKLR1 ITGAL CHST11 CXCL11 NLRP1 LIMD2 GIT2 CD96 SPOCK2 CCDC69 FAM78A SLC1A3 VAMP5 FPR1 CCR8 SH2B3 RASGRP4 CXCR2 CLEC4E SELPLG TYROBP CEP85L GPR84 ZAP70 IGLL5 CSF3R FCGR3A DPYD CXCL9 NXPE3 PARP15 ARHGAP30 STX11 NCR3 IL18BP OSCAR NCF2 LILRB2 GPSM3 GMFG THEMIS2 DNAJC5B STAT4 IL16 HSD11B1 PDCD1LG2 HLA-DMA CXCR6 PDE6G THEMIS DOCK4 ITGAM CD48 GZMH TREM2 CHI3L2 LAIR1 FCER1G SIGLEC7 TIPE2 HCK MNDA RAB8B SLC31A2 IL18RAP CCR2 TNFSF14 CXCL10 P2RY6 KLHL6 PRR33 FPR2 CFP IL7R TMEM156 CCR7 NCKAP1L ABCA1 FOLR2 BCL2A1 TYMP NKG7 PTPN22 LAPTM5 SAMHD1 MAFB PTPRC TLR2 TRPV2 HCST HLA-DOA SLFN11 NLRC3 CIITA PLEK TLR8 CD52 PARVG MSR1 CD247 LILRB1 HLA-DQB1 GPR174 PIM2 P2RY13 TBX21 CXCR4 SIRPB2 GBP5 ANKRD44 FCGR2A PIK3CD LCP1 PIK3R6 SRGN XAF1 HLA-DRB1 CRTAM CCL4 RAB33A BIN2 MILR1 MS4A14 WAS IL10RA TNFRSF9 SAMSN1 CD53 ITGB2 SIGLEC14 CCL13
Column: peerj-14-21788-s006.csv--modgene

Genes (754): FERMT2 FEZ1 RARRES2 TUBA1A CNRIP1 FSTL3 CALD1 IGFBP7 OMD CTSK UBE2E2 PDLIM7 SSC5D MEF2C CHSY3 PRR16 CYYR1 P3H1 ARSI CCDC184 FNDC1 PDZD4 ALDH1A3 COL15A1 IGFBP5 FAM110D RAB3IL1 TUBB6 CRISPLD1 ATP2B4 S1PR3 FAM180A ADAMTS10 FBXL22 RAMP2 SYNPO SELP LRRN4CL C1QTNF3 RBPMS2 PRDM6 MYH10 HSPG2 CFL2 PLAT CPXM1 EFS PCDH18 COL8A2 ZFPM2 LOXL2 CALCRL CPQ PLXNA4 GNG11 AXL HSPB8 NEXN LRRC32 PCOLCE ZNF469 ZNF366 LOXL1 HCFC2 KIAA1755 TCEAL7 FBXL7 POSTN LAMC1 TNS1 MEX3B GPC6 SMARCA1 GAP43 SLFN12 DSE TMEM255A IL1R1 C1QTNF6 FLT4 CACNA2D1 JAZF1 RORA SEMA6B RECK LOXL4 ENOX1 CYP7B1 RAB31 ELK3 GAS1 MFAP2 FMNL3 SPSB1 CSGALNACT2 SCARF2 RGMA TRO GLIS2 ISM1 ATP8B2 CSRP1 FGF2 CRIP2 RNF180 RASL12 FBLN5 CDK14 LTBP1 KLHL5 MYO5A TMEM204 NRP2 DPYSL3 IFFO1 TUB TAGLN AEBP1 PSD RARB TWIST1 VASN WWTR1 ARHGEF17 F2R ZNF25 NLGN2 FGFR1 CCDC80 TNXB COL5A1 SFRP2 GLI3 ADAMTS16 ADAM33 PHLDB2 SERPINH1 ADAM12 FLNC MYOCD TGFB1I1 CAV1 TPM2 PTPRM MDGA1 ECM2 EDIL3 CHRDL1 S1PR1 PLXDC2 COL1A1 COL5A2 TSPAN9 MYH11 RGL1 PCDH17 PRICKLE1 LSAMP ZBTB47 PDGFRL FBN1 SYT11 AFAP1L1 COX7A1 TRPC1 VASH1 RBMS3 ADAMTS1 DACT1 LTBP2 PTGIR CDH5 CPZ COL6A2 HSPB6 ADAMTSL3 NAP1L3 ANKRD6 COL4A2 A2M FAP SLIT3 ARL4C GLT8D2 GRIK5 SERPING1 PDLIM3 SLC45A1 FZD1 HEYL PCDHGA12 SGCE KCNE4 USHBP1 DLC1 SGTB SNAI2 LOXL3 CDH6 NREP TMEM47 GLI1 APBA2 TWIST2 ERG ASPN GJA1 DYNC2H1 SYNE1 CLMP GLRB LCA5 DPT TNC RUNX1T1 CERCAM CEP170 ADAMTS5 EBF3 TNS2 SH2D3C CHN1 THY1 PODNL1 BCL6B ADAMTS4 DCHS1 FAM20C SPOCK1 VWF CCDC88A DOK5 OLFML1 IL6ST RCAN2 SYNPO2 LATS2 ZNF532 HTRA1 EVA1B RBFOX2 ITPR1 ADAMTS7 MAP7D1 CD93 NOX4 SLIT2 SPEG C8orf88 FRY CCM2L PIEZO2 ZNF512B POPDC2 COMP AKAP12 JAM2 CHST15 AVPR1A PCDH7 COL14A1 FILIP1L KLHDC8B THBS2 NUAK1 CFH PRICKLE2 MDFIC AMOTL1 FBLN1 RUNX2 GFPT2 LUM RSPO3 CALU PDGFRA MEIS1 EPHA3 PLVAP EVC2 UNC5B CLEC5A STON1 FNDC4 PLEKHO1 FBXO32 FLT1 SMIM10 PLA2G5 FAM124B SORCS2 GAS7 EFEMP1 ADAMTS12 MEIS3 PXDN PTGER3 BASP1 COL10A1 ACTA2 KCNJ8 HOPX LZTS1 HTR2B RFTN2 LAMA4 HLX TNFSF4 ARHGEF25 SGCA GJA5 NXN EHD3 DZIP1 ELN DES TMTC1 CLIC4 MYLK WNT2 FAM13C MXRA5 EVC KCNJ15 CADM3 PREX2 MSRB3 TRPC6 ABI3BP BCAT1 LBH MYL9 CASQ2 GALNT15 COL18A1 GYPC RHOJ COL11A1 ITGA1 CYS1 VSTM4 NOTCH4 MPDZ COL3A1 PODN PTGFR MCC MRGPRF PBX3 ECSCR REEP2 KANK3 BMP1 CLEC11A VCAN PAPPA CYBRD1 RAB34 EGFLAM MMP2 INHBA POPDC1 CLEC1A CNTN4 HECTD2 RNF150 PALMD DYSF ISLR TGFB3 RERG DCN EBF1 CTIF FGF1 FN1 JPH2 REM1 PRKD1 ABCC9 TMEM26 RAMP3 PPP1R3C HSD17B6 FAM171B HSPA12B MAP3K12 WIPF1 CHST3 TSHZ2 PTGIS ADAMTS2 THBD HS3ST3A1 EML1 DAAM2 SULF1 FHL1 KANK2 SHISA4 MSC RHOQ ITPRIP CHRNA3 ST3GAL6 RBMS1 CAP2 MYCT1 DIO2 COL12A1 KCNN3 LRRC15 FAM110B PLAU EXOC3L2 MAF SSH1 EMILIN1 SERPINE1 PRKG1 CTHRC1 QKI TRPS1 VCAM1 SGCD LIMS2 SEMA3G AMPH EDNRA CLIP4 CYGB CYP1B1 SAMD11 TGFB1 COLEC12 CHRD GIPC3 PLN MMP19 RFTN1 UBTD1 SYNC LYVE1 SGIP1 JAM3 HGF CNN1 SYNM NR3C1 UNC5C MCAM SPARC EGR2 SLC12A4 FILIP1 ITGAV NOVA2 HSPB2 CSDC2 EMP3 TPST1 EFEMP2 ANGPTL1 TCF4 PDE5A CCDC102B ARHGAP24 FSTL1 TSPYL5 ZEB1 CNTNAP1 NID2 PRPH2 SPARCL1 MYOM1 GPR68 MEIS2 MAP1B GGT5 GREM1 ITGB1 OLR1 CD248 SVIL ZEB2 HEG1 VEGFC LMOD1 ENTPD1 MSN GPR4 COL6A3 TTC28 BGN GNB4 COL8A1 SNED1 ANTXR1 CILP THBS1 KCNMB1 LIX1L C1S HMCN1 COL1A2 SLC8A1 CHL1 SYDE1 ETS1 FHL5 ACKR1 HHIPL1 DZIP1L TIE1 BOC OGN STOM SV2A NACAD HTRA3 TMEM200B NKX3-2 HYCC1 KATNAL1 PKD2 ARL10 P4HA3 SETBP1 MAP1A MAN1C1 PDPN MMP14 PDE1A TIMP3 THBS4 MMRN2 CXCL12 ARMCX1 HSPB7 ZCCHC24 KIF26B TCEAL3 SLC24A3 ST6GALNAC5 ITGA11 LMCD1 LMO3 RAI14 TNFSF12 PDGFRB OLFML2A SFRP4 LRCH2 RASSF8 COL6A1 HAND2 APLNR ANK2 ANKRD35 C14orf132 FIBIN TSHZ3 MAP6 ARHGAP31 FAT4 PMP22 TNFAIP6 ANGPTL2 HSD17B14 FZD4 TGFBR1 DENND5A PDGFC SALL2 TCF7L1 GNAO1 FGD5 VGLL3 PPP1R18 PPP1R12B C11orf96 MFAP4 CAND2 LAMB2 SNX29 MEDAG PDGFB PALLD ZNF521 OSMR ADAMTS6 SERPINF1 MRC2 MEOX2 LAYN IGFBP6 CLEC14A TEK DACT3 CCDC8 TBXA2R GPR176 FLNA SSPN COL24A1 ROBO4 NOTCH3 C3 NTNG2 CDH11 CDH2 TSPAN4 HIC1 PCDH12 SDK1 GEM PRRX1 NTM AOC3 ESAM VIM CRYAB MFAP5 STARD8 CLIP3 GLI2 SYNDIG1 BHLHE22 ADAM23 CHSY1 EHD2 TENM4 ITGA5 NCAM2 ARMCX2 HECW2 SHE NID1 PYGO1 MRAS WWC2 SPON2 COL5A3 MFGE8 C3orf80 CRMP1 FGF7 ITGA7 CORIN PRELP ELOVL4 COL16A1 CCDC3 PDLIM4 MOXD1 GNAI2 NAV1 TENM3 PECAM1 NOTCH2 MASP1 MAP3K3 ANGPT1 PDE7B FKBP7 NPR1 GPX8 NEGR1 DNAJB5 AKT3 CARD8 MMP11 LIFR MGP SHANK3 SLC2A3 FBLN2 PHYHIP NNMT A4GALT STEAP4 OLFML2B SLC22A17 CPED1 NDN SOX17 ITGBL1 CHRDL2 MCTP1 TMEM119 C1QTNF7 CD34 SAMD4A SDC2 FRMD6 RIMKLB KCNMA1 FCHSD2 NRP1 DDR2 COPZ2 LDB2 C1R MAMDC2 PLXDC1 KDR ENG LAMA2 RCN3 CHST1 PALM MEOX1 CPXM2 CALHM2 COL4A1 FXYD6 DIXDC1 ARHGEF15 CCL21 ACTG2 SRGAP2C LGALS1 LTBP3 DKK3 PTPN14 PDE2A ITGB3 CSPG4 CRISPLD2 SNX18 GJC1 CMTM3 FOXS1 EMCN BICC1 MITF SVEP1 CNPY4 LOX GPR162 MLLT11 TUSC3 GJA4 ASB2 MN1 BNC2 FGF10 ATP10A PDZD2 MXRA8 TIMP2 GPRASP1 LDOC1 MAB21L2
Column: peerj-14-21788-s007.csv--modgene

Genes (47): GBP4 MASP1 CCDC88A AVPR1A LILRA6 CD163 TNFRSF17 MMP11 GAP43 TFEC CADM3 FCGR3B HRH2 TRPC6 LYVE1 IL18RAP CACNA2D1 GPRASP1 SFRP4 CCL18 TENM3 PRDM6 SLC1A3 CXCL10 COMP PDZD4 ISM1 BNC2 CEACAM4 HLA-DMA TNXB ABCC9 OGN CLEC4E FHL5 CD79A LRRK2 HECTD2 CEP85L CLMP MRC1 STEAP4 MAMDC2 FAT4 CRISPLD1 MEIS2 CSF3R
Column: peerj-14-21788-s008.csv--symbol

Genes (20): PRDM6 COMP HLA-DMA TRPC6 AVPR1A SFRP4 ABCC9 CLEC4E MASP1 SLC1A3 GBP4 LRRK2 TNXB HRH2 FCGR3B CD79A CXCL10 FAT4 CACNA2D1 CSF3R
Column: peerj-14-21788-s010.csv--geneID

Paper: PMC13693606
